Source: Rummagene, which extracts columns of genes from supplementary tables. Genes are given as human symbols even where the study used another organism, and not in the table's order.

Genes (8): MRAS DHX36 ILRUN RIIAD1 CCDC157 LIPA RNF215 GGCX
Column: bsr-45-10-BSR20253737.nxml-Table_1-Exposure_Gene

Genes (7): GGCX CCDC157 RNF215 MRAS RIIAD1 ILRUN DHX36
Column: bsr-45-10-BSR20253737.nxml-Table_2-Exposure_Gene

Genes (628): SF3A3 BTBD2 DMAC2 RHCE MAP3K3 INPP5B ATP5MC2 TMEM186 FAM47E-STBD1 GNB1L GNG10 MAX CCDC77 MTRF1L PLTP DMXL1 CYBRD1 BBC3 SMTN RASA4 PDCD2 WDR25 LPIN3 NDUFB2 MAPT PLAU SSU72 TMEM59L YIF1A NDUFAF1 RBM23 MRPL9 KATNAL1 CTSA STAM2 AKTIP ULK3 LRRC37A2 BCAP29 CCDC66 RGS12 CCDC92 PHLDB3 OGDH TMEM108 MST1R BIN1 SGTB MATN3 SNX32 ASAH2B DNAJC21 TLR5 PRSS53 CHST11 RNF123 ARL16 DDRGK1 FAM89B AGTPBP1 ARVCF GRHPR TCF21 RNF157 MIER2 PGAP3 POPDC2 RBL2 ALDH2 POFUT4 GALNT4 ATP5MF CREB3 WDPCP COXFA4 RANBP17 SLC2A9 CAMK2N1 C1orf198 LRRC46 CD1D MPC2 RPL13 SLC2A12 VAV2 HERPUD2 RAC1 SAAL1 LZTR1 SLC22A3 C6orf89 VPS11 GSTM3 ALPK2 DNAJC18 PARG MAPKAPK5 C9orf72 RIIAD1 DDTL USP36 SP1 NCKIPSD SDCBP2 CCDC3 FUT2 CDIP1 BPTF MCEE LYRM4 PIGF CLIC4 SERGEF LMAN2L ZNG1B PTPRF ZSCAN21 PAK1 EXOSC5 LY6K ADARB1 LMF1 TRIP11 MAMSTR SH3YL1 C19orf44 CRIM1 C19orf47 PTPN23 PRKD2 PDLIM4 ACYP1 HLX PLCE1 MYO6 C2CD4C TP53INP1 NICN1 MAG MAP3K11 B4GALNT1 BCO2 ARTN ZNF575 IGFBP3 CD22 LRCH1 SFXN2 DDT VKORC1 CCNE2 RBAK SLC28A1 ZFHX4 ACVR2A ISOC1 ADK NPHP3 KBTBD2 TIPIN MED15 MXRA7 GNAI1 ZNF713 GMPPB CPLANE2 PLPP2 DCAF16 EHD4 ABCB1 TFAM ZCCHC24 RGMB GLRX2 CAMK1D RGS19 TMEM97 ZNF32 TRIM4 SNX19 BROX CHCHD4 DHX36 CBR4 TMEM116 FGFBP2 DPH1 KREMEN1 SUCO IFNGR2 ITGB1BP1 PTGER3 CTSW MON1B ERI2 ZZEF1 TACC3 PPIP5K2 SLC38A10 NPC1 GSDMB FAM114A1 ANKS6 TMEM184A ALKBH5 SPP1 PROCA1 ZNF589 FGR KRI1 CRYZ FBN2 TIMP3 CDA NEK1 TMEM129 MVB12B GSTM5 ISCU OSBPL5 TRMT61B NT5C ZNF709 NUSAP1 ZNF641 SREBF1 C9orf78 RPS28 CWF19L2 FHL3 RAD1 GOSR2 BMPR1A MTARC2 SUSD2 SURF1 AP5Z1 MTTP OSBPL8 NCOA6 MAEA MFAP2 TRIM65 RFTN2 DSC2 HP THOC5 UBE3B FAM13B SUSD1 ELL NBEAL2 NME1 ATPAF2 ABHD17C C12orf43 H1-7 GBA2 DAGLB NMRAL1 CHN1 GGCX SERPINA5 ZNF180 ERICH4 NBPF10 TMEM87B LPCAT2 ISLR2 POC1B YPEL4 SCARB1 C1orf226 GPSM1 ERBB2 ABCA5 CPNE1 CCDC157 RNF215 RBMS2 ABO FAM180A SPPL3 OPN5 GCLC PHACTR3 ZNF493 N4BP2L2 PPP1CB PLCG2 ZC2HC1C SNX16 NOMO3 PRODH ARHGAP42 ZNG1A AHSA1 TMEM165 COMMD2 TMEM106A CCDC167 SNRPC SEMA3F F2R CGREF1 NUS1 FAM181B TNFSF12 MTAP STRN SF3A1 VRK2 VPS33B NPIPB4 TMCC2 CNTNAP1 COA6 ALG3 DENND5A GCC2 AGAP6 PNMT PEPD USP53 ERAP1 TMEM14C TWSG1 PIP4K2A DRC8 NT5C1A NME7 TMEM106C MRAS ICA1L PMM2 TNS2 TXNRD2 HMBS SRP54 EVI5 IFITM1 HLF FKRP SCAMP5 FCHO1 TUBG2 GSTT2 PRPSAP2 CCT6A ZNF559 MPV17L2 CRAT BET1L NANOS1 SNRNP27 TDRKH HSD17B12 SOCS4 CD2AP SEPSECS NUDT18 RNF114 CREG1 SAMM50 GPIHBP1 RFX7 FAM222B TLCD1 IL16 MYO1F ADD1 ID1 RNF8 DGCR6 B4GALT5 KHDC1 FBLN7 TMEM229B SLC35G1 SYCP2L DIPK1C CDC25A GDPGP1 CFAP161 PPDPF VEGFB STX2 CTTN SENP6 KCNH4 MARCHF2 MXI1 LUZP1 PDLIM7 HTATIP2 PROCR TTLL6 BDNF TBX2 ASAH2 DHX58 BMP8A NSUN4 GIMAP5 EVA1A SCGB1D2 FAM241A S100A14 NFU1 LGALS8 EDNRA CD36 OAF ASB13 WWTR1 OR13J1 INTU MTARC1 CFDP1 VDAC2 FMO4 KIF2A NRP1 ROR2 CHMP2B PKDREJ ZNF664 INO80C UTP18 MIF NDUFAF8 PRR13 UMPS RHPN2 DNAAF10 ZNF571 EML3 MAP3K2 UBN2 CCDC181 SH3BP5L ZNF100 DOK4 ILRUN MYLK2 NISCH BNC1 ZNF793 XPR1 POLR1A STMP1 LPL DNAJC15 RPUSD3 ATP5MC1 TBKBP1 CENPN GK5 ARNT KHK APTX CDHR1 CRIP3 PDXDC1 NME6 RHD PHOSPHO2 SMU1 PBX3 PGF CANX NSUN6 NOS1AP CHST10 EDEM2 NFS1 EPS8L3 CYP4V2 NDUFAF6 WFDC3 OBP2B MGAT3 RGP1 S100A1 TMEM120B VAPB USP39 RBM6 EPN2 INTS1 RTEL1 SRD5A3 RGR NUDT19 LIPA DNTTIP1 TRIP4 XRCC3 PSMD13 OTUD3 TDRD10 TMBIM1 CHTOP CD40 UBOX5 ACSS2 CSK ADGRF4 TRAPPC12 WAC SLC44A3 TOX4 CACFD1 DOP1A ATP11B HPR IBA57 ZNF592 GCN1 COPRS POLG ZNF385C CARS2 B3GNT8 EHBP1L1 GLI4 PEX6 SLC41A3 POGZ GATC AMH PCCB PRKAR1A DIP2B TPO ADAMTS7 TSPAN32 LSR NXNL1 POLR1D PLEKHJ1 FASTKD5 MAPRE3 ASPRV1 NFATC3 AVEN IRAK1BP1 TPRKB NFATC2IP SH3BGRL2 ARID2 RIMKLA TMA7 DHODH FBF1 HACE1 MRTFA GMCL1 TREX1 DDX59 CHRNB1 AOPEP TCEA2 PIANP OPN1SW NDE1 ZNF333 TMEM17 FAH RIPOR1 BLTP3A WIPF1 TMED4 CEP70 KDM3B DDX42 REEP2 ITGA1 C1orf115 NUAK2 ERAP2 MARCHF5 AMT WDR5B DOC2B PRKCA CENPQ DLK2 PRMT6 NUDCD3 ARLN FAM171A1 SP110 ARL3 FADS1 DAG1 RPP30 MTF1 DOCK5 KAT6A ZBED11 CBX8 GOLGA8N ATP6V0D1 MARVELD2 CTSK SETD9 AKAP3 IFIT5 DUSP29 KANSL2 FARP2 EIF2B2 TERF2 LYZ TUBA3E MTFP1 UCP2 LCA5L TRMT61A C1GALT1 PRADC1 NPC1L1 PON2 POLE4 PPP1R1B FLNB OPRL1
Column: bsr-45-10-BSR20253737-s002.xlsx-Table_S1-Unnamed_2

Genes (624): MYO6 PRODH TACC3 RNF215 ZSCAN21 CBX8 TERF2 BTBD2 MAX ISLR2 PEPD FADS1 PIANP PLCG2 BCO2 LMF1 FGFBP2 CRYZ PGAP3 HMBS S100A1 GNB1L CHCHD4 CCNE2 FLNB FARP2 TRIP4 DMAC2 RPUSD3 TDRKH PRKCA ZNF664 DHX58 MAP3K2 GIMAP5 NME6 DHX36 BNC1 SMU1 ICA1L SEMA3F GPSM1 ZNF385C TMEM116 PRR13 CHRNB1 VDAC2 SRD5A3 UMPS ERAP1 RBMS2 MTARC2 TRAPPC12 CYBRD1 SREBF1 SLC44A3 CPLANE2 MAPKAPK5 BROX MTFP1 DNAAF10 BET1L FUT2 UCP2 OTUD3 TMEM59L DAGLB ERBB2 GMCL1 PRMT6 CNTNAP1 MED15 LCA5L ZNF493 NISCH OPN1SW TDRD10 RBM6 S100A14 RGP1 EPS8L3 MAEA EXOSC5 DAG1 POPDC2 RIIAD1 LRCH1 C2CD4C MTARC1 GCN1 TP53INP1 CYP4V2 SFXN2 TLR5 CGREF1 POLG FAM222B TRIM4 NUDT19 NME1 AP5Z1 TIPIN ZZEF1 ITGB1BP1 SNX19 MAMSTR RBL2 GLI4 EVI5 EML3 CBR4 ZNF32 RGR TMEM87B CTSK CPNE1 BLTP3A PDCD2 GLRX2 KBTBD2 B3GNT8 TMEM229B RNF123 ARHGAP42 ZNF100 C1orf226 PRSS53 TUBG2 COPRS MARCHF2 BDNF SLC22A3 SENP6 C1orf115 ITGA1 APTX PRADC1 SEPSECS POLR1D LPIN3 GCC2 EVA1A CDIP1 RTEL1 BMP8A GBA2 DOC2B NDE1 SYCP2L PRKAR1A C9orf78 ZBED11 REEP2 DHODH DCAF16 DLK2 KAT6A INPP5B PTPN23 SUSD1 TCF21 SLC2A12 MVB12B CAMK2N1 MYO1F USP53 ATP11B CENPN GSDMB SGTB GOSR2 OPRL1 DSC2 CANX OR13J1 YPEL4 YIF1A TRMT61B ARL3 XRCC3 CD2AP GALNT4 POLE4 SP1 ATPAF2 CTSA FAM13B PLTP OAF SAAL1 NOS1AP ARID2 NUDCD3 GOLGA8N DDX59 ATP5MF TMEM14C NOMO3 FGR VEGFB CHST11 BIN1 PHACTR3 C1orf198 RPS28 CCDC181 ASAH2 DOK4 EHD4 TMEM165 TCEA2 HP MXRA7 EDEM2 PIP4K2A ADD1 SLC38A10 ARLN DDRGK1 ANKS6 NT5C FAM180A FAM89B SH3BGRL2 POC1B POFUT4 RNF114 KHDC1 ZCCHC24 ERICH4 AVEN NT5C1A F2R CCDC167 COMMD2 KIF2A RAD1 PPP1CB EHBP1L1 ZNF641 ACYP1 VAV2 RIMKLA ZFHX4 ADK ZNF589 TTLL6 ELL ZNF571 WDR25 DDTL B4GALT5 AGAP6 TMEM97 TMEM106A LMAN2L USP39 SH3YL1 SH3BP5L TNFSF12 ZC2HC1C RPL13 MTRF1L RBAK GRHPR MTF1 C9orf72 TMA7 ZNF709 OBP2B MTTP MPC2 HLX NPC1L1 COXFA4 INO80C WAC ZNF793 OSBPL5 ARTN NUAK2 ALG3 GMPPB PPIP5K2 MST1R LUZP1 ERI2 NFATC3 MATN3 DDX42 IBA57 RBM23 DDT LSR LRRC37A2 CTSW CHST10 MAPRE3 PHOSPHO2 MAPT KATNAL1 ZNG1B GGCX DENND5A PHLDB3 PTPRF NUSAP1 MTAP LGALS8 DOCK5 SETD9 MARCHF5 KRI1 WDR5B ASAH2B TMBIM1 RASA4 NDUFAF8 ZNF333 DNAJC21 ALPK2 NRP1 STRN MAP3K3 DNAJC18 UBN2 SNRPC CFDP1 DNTTIP1 ACVR2A IFIT5 SOCS4 GSTT2 MPV17L2 RHPN2 GNAI1 ZNF180 NPHP3 SUCO RPP30 COA6 ADGRF4 PPDPF KREMEN1 FHL3 PPP1R1B FAM114A1 TPRKB NMRAL1 ATP5MC2 SCAMP5 AKAP3 SCARB1 UTP18 AKTIP AMH MIER2 PDLIM7 TUBA3E ASB13 ACSS2 PDXDC1 DGCR6 ROR2 ALDH2 MXI1 UBOX5 ZNF592 TRMT61A FKRP ULK3 CHMP2B CARS2 MRAS PRKD2 SUSD2 TOX4 KHK DRC8 ZNF559 PLAU PRPSAP2 SP110 EPN2 GATC AGTPBP1 VRK2 TFAM PROCA1 NDUFB2 MGAT3 SMTN STMP1 PTGER3 KANSL2 DPH1 NBEAL2 ARVCF IFNGR2 C1GALT1 BBC3 NFS1 TNS2 FAM181B IL16 WWTR1 PLCE1 THOC5 CD40 ARL16 SLC41A3 SERGEF TMEM106C RIPOR1 IGFBP3 CD22 RFTN2 NANOS1 TMEM129 CACFD1 GCLC BMPR1A MFAP2 LYRM4 POGZ SERPINA5 WFDC3 ZNF575 CRAT NCKIPSD ABO CSK TBKBP1 CTTN INTS1 PBX3 ADARB1 SNRNP27 BCAP29 MRTFA RFX7 TREX1 FAM241A CDHR1 RGS19 AMT ISOC1 ERAP2 FBF1 TMED4 SF3A1 GK5 PROCR LYZ NSUN4 SNX32 MAG PLEKHJ1 TLCD1 LPL LIPA TRIP11 CREG1 PGF MAP3K11 TMEM17 NME7 HPR CDC25A ATP5MC1 LPCAT2 ISCU GSTM3 FAM47E-STBD1 GNG10 ABCA5 CDA EIF2B2 VKORC1 PLPP2 PKDREJ ABCB1 FASTKD5 PON2 C19orf44 ASPRV1 XPR1 CCDC77 ILRUN CEP70 SPPL3 DNAJC15 DMXL1 KDM3B LY6K FAH OPN5 B4GALNT1 RHD ZNG1A NXNL1 N4BP2L2 EDNRA MON1B CHN1 CCDC92 RNF8 FBLN7 ALKBH5 C6orf89 RGS12 FAM171A1 SLC35G1 IRAK1BP1 HACE1 AOPEP MYLK2 IFITM1 CCDC157 NPIPB4 SSU72 PCCB PIGF LZTR1 LRRC46 UBE3B NFATC2IP C19orf47 STAM2 TBX2 STX2 OGDH CWF19L2 SDCBP2 CHTOP TSPAN32 SPP1 FCHO1 PEX6 ABHD17C GDPGP1 PNMT DOP1A SCGB1D2 ZNF713 CCDC66 NFU1 HERPUD2 DIPK1C NPC1 RANBP17 TRIM65 CRIM1 PDLIM4 RAC1 ADAMTS7 SLC28A1 C12orf43 FBN2 BPTF CCDC3 KCNH4 NUS1 GSTM5 OSBPL8 RNF157 NDUFAF1 TMEM108 PMM2 TXNRD2 USP36 SF3A3 CREB3 DIP2B HSD17B12 NEK1 FMO4 ATP6V0D1 TMEM186 TPO SRP54 WIPF1 MARVELD2 DUSP29 HTATIP2 RGMB MIF SURF1 H1-7 CRIP3 ARNT CAMK1D NICN1 TMCC2 NDUFAF6 TMEM184A TIMP3 CFAP161 TWSG1 NCOA6 TMEM120B PARG VPS11 CD36 CCT6A VAPB NSUN6 CD1D RHCE CENPQ WDPCP MRPL9 CLIC4 POLR1A INTU PSMD13 VPS33B AHSA1 SNX16 PAK1 HLF MCEE SLC2A9 SAMM50
Column: bsr-45-10-BSR20253737-s002.xlsx-Table_S1-Unnamed_29

Genes (930): PTDSS1 IDH2 IQGAP2 SMOC2 SLC7A6 CFAP61 NOAZFP NT5DC1 CTIF ZBTB43 CLMN NHLRC2 INPP5D NNT PALMD EXTL3 DENND1B EEFSEC PECAM1 FGD6 CCDC80 TOP2A NOTCH3 USP53 PCYT1A ADGRA3 VCAN OSBPL1A GFOD1 XKR4 PLIN1 MAST2 NFASC ADAMTSL3 REEP1 OGDH TRIM54 MROH1 DYNC1I1 PPM1L ASB15 PRDM16 SCN5A MACROD1 GAREM1 TMEM245 GALNT16 EGFLAM SHISA9 TOGARAM2 CADM2 SYNDIG1 ARHGEF6 ZNRF1 LNPK KIAA1958 HSPB7 ARMH3 SLC7A2 CORIN DOCK5 ALPK3 KBTBD12 ESRRB BCL2L13 STYXL2 ASB11 URGCP NRAP SMIM8 BCO2 USP13 SPHKAP MDH1 PPP1R13L ST7 FYB1 KLHL29 SKAP1 SYT2 VIPR2 KIT ATP2C1 HSPB8 YAF2 UNC13B DAB2IP PIK3R1 SELENOW RNF152 COL5A1 ATOSA ADIPOQ PLEKHA1 SLCO2B1 EPM2A ADCY9 COX10 UBAC2 TBX2 MARK1 CECR2 IDH3A TMEM178B KLHL7 TSHZ2 ABCC5 PID1 LDHB ADGRD1 MPHOSPH9 ADAP2 HOMER1 PKIA EGLN3 ABCA10 GRAMD4 PCGF5 RHOQ FBN2 SAMTOR MB PEBP4 ADAM23 ANO2 TBX5 MYOM3 SLC1A3 PCNT GOLGA8B NRG2 TRABD2B KCNMB4 MTFR1 ITPRIP ATP1B1 LRRC53 NFYC STRBP SLCO5A1 MGAT4C MAP3K14 SAMSN1 COL4A4 ACSS1 NTM HDAC5 MXI1 PPP1R3A GRK4 NDUFS4 SDHB ARHGAP6 PKP2 NALCN LIN9 JPH2 ALPK2 RILPL1 SYDE2 EPS15L1 PLCXD3 BTRC GPD1L DRC8 KLHL24 EGF PPP1R3C SLFN12L ASAH1 PDLIM3 ERG HMOX2 EMCN ATP1A2 PACRG KNL1 SDHA GLYR1 ZCCHC2 MPP3 EPS8 ALCAM TUBE1 KCNQ1 ITGA7 SCN9A UBN1 RNPC3 PRKAA2 ARFGEF2 TMEM65 NGF MEIS1 SGCG TEK CDC42EP3 DENND2A SLC4A3 MAGED1 RAB28 CTSB STK39 DTWD2 CDH19 MECOM SIRT5 HADHB CPNE3 COL6A3 NRXN1 MICAL3 PTGER3 MACROD2 FBXO32 SLC27A6 TMEFF2 SHROOM3 ABCA6 NEGR1 DMPK AGL PLN PLEKHG1 LRRC2 B4GALNT3 FSD2 FAM107A MYH7B PATJ MICU3 TRAK2 PTPRC MERTK LAMA3 CKM MRPS25 SLC35F1 CMC2 EPM2AIP1 PFKP ENTREP1 SIPA1L2 BCL11B AFG1L ADGRB3 ATP1A1 PPP1R14C RAF1 ADCY5 CADPS ASPM TMEM182 RETREG1 CD247 CEP85 NKAIN3 GPM6B MYO1B TLN2 EGFR CRPPA BTNL9 PTPRF JUP NDRG3 PLAG1 MYO18B PRPF40B CTNND2 TBXAS1 GNG7 C14orf180 ZMYND8 RAB21 ARHGEF10L ZNF780B COL3A1 DOCK10 SMC4 RGS6 DCLK2 ST6GALNAC3 MARCHF3 EPB41 TCP11L2 NR6A1 PRKCH CD163 POLQ PRELID2 PPP2R5A TNNT1 CPVL PDGFRA GGT7 TSPAN11 RIPOR3 USP2 TMLHE DCUN1D2 CENPE GAS2 ADAM9 ZNF827 FBXO40 PPA2 TUSC3 NCAM2 ZNF106 NLGN4X PPARA TPD52L1 LARP1 RAP1GAP2 PRKAG2 PDHX CADM1 OXCT1 HSD17B4 MTHFR TBC1D1 CALCOCO2 LYPLAL1 RAB31 ASB18 COL4A5 TNIK PRKACB NR3C2 NOS1AP FHIP1A ETFDH INPP5A FBN1 DOCK3 AR MCAM CCND2 BLTP3A MFN2 MSR1 P4HA1 FRMD3 MAPK4 OTUD7B ACSS2 TNFRSF19 IFRD1 ATAD1 SLC24A3 PITPNM2 UBAC1 LMOD1 MPP7 LRRC49 IRAK1BP1 SLC19A3 PPP1R13B CYP2J2 TMEM117 ATP5F1C SLC7A6OS PLPP7 TOM1L2 A4GALT SRL NPTN HACD1 SYK SLC25A4 PIP5K1B COX5A PFKM GMPR PCDHGA10 MYL9 ACTN4 ZNF91 SLIT2 LCLAT1 DNAJC11 KDM4B SQSTM1 DAPK3 FMN1 RBM24 LPAR1 PGM5 NTN1 ORC2 ITGB8 IRAG1 TXNL1 MAOB RASGEF1C NIPSNAP2 PRKCQ MS4A6A NPAS2 NDUFS1 BSG ZNF680 GRIP2 HSDL2 DCLK1 TENM3 TEX2 ZBTB38 GINS3 USP28 FAM13B ADAMTS12 CDK6 LMTK2 PIK3R5 STARD7 FLI1 TRIQK EYA1 CRY2 PTPN4 EIF1B FANCC NTN4 KIRREL3 GPR155 RBPMS2 NUDT4 NBEA AKAP1 HMG20A POR DSP LMBRD1 WIPI1 VEZT COL15A1 ST3GAL6 ZNRF3 ANO5 ASB2 ALS2 ZNF544 BNC2 NRXN3 SYNM TMEM131L ADHFE1 GARNL3 ZNF586 EXOG TENT5A HSPB3 WLS IGSF9B GRAMD1B KCNMB2 CLCN3 MTUS2 FBXO34 PLCB1 COL6A2 EMC10 ADRA1A BCL2 AGTPBP1 RASGRP3 CNKSR3 SLC38A1 EGFL7 RALYL SLC16A1 NCEH1 AIG1 TMEM164 MITF ITPRID2 MPC1 CSGALNACT1 SPTB ABCB7 PCNX4 RBM47 DCP1A HSPA12A ST6GALNAC5 MATN2 WDR37 MYH11 G3BP2 TMEM71 PGM1 HADHA RNF10 AFG3L2 ICE2 LIMS2 GRAP2 TXNRD1 TMOD1 B3GALNT2 TIAM2 CSDC2 DENND5B PLD1 TMEM168 ACTA2 C10orf71 PTPDC1 CSRP3 RIC3 TANGO2 FLNC BICC1 SERPINE1 MLXIPL CAV2 HOOK2 UBE2G1 SPPL2A CHRM2 CLIC5 COL8A1 HIVEP3 CIT CAPS2 MCF2L MYO1F FLT1 STAB1 CAP2 HDAC4 CPNE5 EPN2 DAPK2 SLC25A27 NIN RHOT1 ATF7IP2 LAPTM4B CHKA PLEKHA7 SFXN4 EPB41L2 PPARGC1B VPS8 SLC2A11 DIAPH1 LPL ST6GAL1 SCN7A COL1A2 STRADB AQP7 MINDY2 SLC9D1 FRMD5 ANXA11 ACACB SPEG ZNF44 SEMA3C KANK2 SORCS1 CAMK2B LDB2 TBC1D8 SLIT3 PPARGC1A RUNX1 IRF2 CBR4 AASS DHX32 PCLO TACC2 GPC6 TRIM2 CTNNAL1 UQCRH GNPTAB CUL4A ESRRG CLDN12 ALS2CL UQCC1 SLC2A13 ITGAV MYOCD TFDP2 RBM28 ACSS3 SLC41A1 DOCK2 SPECC1 RIPOR2 CASQ2 ZER1 GUCY1A2 HEY2 ANAPC16 VPS45 SEMA5A ARHGAP5 TENM2 EDA PYGB ROBO1 EBF1 IQCJ-SCHIP1 POPDC2 GPI DAPK1 STXBP6 DGKD NOTCH4 DIAPH3 OSBP2 RELN ZNF462 TDRD3 PPP1R9A SFMBT1 IMMT NMRK2 LAMB1 CCND3 DOCK8 ZNF565 RAMP1 RRAS2 FIGN STK33 FYB2 SLC9A9 KCNN2 USP54 VWF FRK NCAM1 TMEM38B HMGN3 BZW2 CARD11 MBTPS1 ARHGAP18 ACAT1 B3GALNT1 HS6ST3 PHC2 CS RALGPS1 B3GLCT NR2F2 SLC25A36 MRC1 PAAF1 RBFOX1 HHATL PAFAH1B2 MRPS5 KIF21A ARHGAP15 ADPRHL1 FAM227B PRH1 PRKCB ACADM SNX1 PLA2G5 PFKFB2 GALNT17 PXYLP1 COA1 CPEB3 DYNC2I1 DCP1B HMBOX1 COL23A1 TPX2 LRRTM3 MGST3 THRB XIRP2 PTP4A3 CASZ1 NDUFB8 UNC45B PITPNC1 ACO2 TJP2 GYS1 LRRC39 NDUFA10 MYPN DGKG XPO4 UQCRC2 ESRRA LRSAM1 ANKRD9 TGM2 SYNPO HIF3A MTX2 RARB NCKAP5 RGS5 ANKRD26 LARP1B PRKAR1A ABHD18 GHR DYSF KCND3 GATA6 RCOR3 ACTC1 PROX1 AP1S2 ABCD3 MYH6 SLC4A4 MYOZ2 TRIM63 IKZF1 NEK10 GLIS3 RAB3GAP1 YPEL2 ADGRF5 GABARAPL1 SNAP23 SEMA4B VPS13A PPM1K SRGAP3 KIDINS220 GULP1 TSPAN18 KIAA0232 CHPT1 ICA1 SSBP3 ABCA9 DAG1 TOB2 SLC22A5 EYA4 ZNF536 TPM2 CERS4 ACTG1 WNK2 MYLK3 F13A1 RRAD GCOM1 DDX60L UNC5C IGF2BP2 MFSD11 MYO18A GCNT2 CDKL5 PDE4DIP COL19A1 PTPRB UBE2O GOT1 RUBCN DPF3 RNF122 ATP8B4 GABRB1 SLC27A1 PLXNA4 CRYM UGP2 TMEM67 HAND2 NDUFV1 CDK18 PARVA SIGLEC1 GKAP1 MTR CHCHD10 LNPEP ABHD2 CAND2 NDRG4 CCDC102B SLC5A1 SLC39A14 PEX14 MYOM2 PTPN3 NEDD4L COQ8A SLC12A7 TBC1D14 ME3 ATP5MG THEMIS SLC25A12 HADH TMEM120B CCDC141 MAPKAPK2 MRAS ZXDC FHL1 COBL ITGA9 FN3K KLHL3 VEGFA TRIM55 RAPGEF5 LMOD3 MRRF SORT1 VWC2 PIR ATP1A3 SH3RF2 CXADR DPY19L2 ADCY6 MRC2 ASTN2 DGLUCY KIFC3 TTBK2 ERBB3 NLGN1 CKMT2 SESN1 AUH MAP3K13 CHL1 PDGFRB OBSCN DECR1 RPL3L SNRPN MYL3 SMPX LARP4 RASGRF2 ITGA8 MTCH1 ATP8A1 GATA4 ECHDC2 MLF1 GPAT3 SFXN5 ATP11A SLC16A7 COL5A2 BMP5 RGS3 PPP2R3A GTF2IRD1 STK38L USP31 RCAN1 SMYD1 MAN1C1 NMD3 SNTA1 SAMD12 TCAP ENOX1 MYL12A EPB41L5 MROH7 SPIRE1 NDUFAF5 NAV2 GREB1L PLPP3 PPP1R1C KLHL31 MAPRE2 PTPRZ1 CDC14B FABP3 CACNA2D3 LRIG1 CERS6 STRN LMO7 EBF2 TMEM116 SOX5 CENPF TXLNB COL12A1 SMYD2 PPTC7 CPED1 NOVA1 HECW2 NUAK1 PDGFD MLYCD TNNI3 MYH14 LMOD2 TCEA3 TMEM38A HRH2 RNF207 ASAP2 TRPM4 FASTKD1 PLIN5 BCKDHB SHANK3 BCL11A ACOT11 TSPAN9 SLC20A2 CCDC93 SGK2 CRLS1
Column: bsr-45-10-BSR20253737-s002.xlsx-Table_S6-Unnamed_6

Genes (5): C2 C4A C6 C5 C3
Column: bsr-45-10-BSR20253737-s002.xlsx-Table_S10-Unnamed_5

Genes (371): PDGFRA MFAP2 OGN TMED3 ELL2 PRRX1 STEAP4 ERO1A EIF1AY MFSD1 MYOM3 COTL1 GJA5 RASL12 C4orf54 NFATC4 IVNS1ABP CTSK CERCAM CD248 CDH11 IL33R FAM20C NID2 LASP1 WIPF1 LOXL2 MAFB MFAP4 LOXL1 LMF2 MPZL1 SIGLEC1 AP1B1 HMOX1 CSDC2 BOLA3 STK17B PHLDA1 GMFG SLC16A3 CSF1R PTX3 FGF12 SLC11A1 SSC5D AKAP12 MLIP EVA1B MS4A6A ECM2 ACP5 MAZ LIPA LAIR1 ITIH3 ATP1A3 GPX7 LILRB3 FITM1 HSPH1 CSF3R PRKAA2 PI15 FITM2 HOMER3 CMTM3 EMILIN2 HK2 ABHD14B DHRS3 DEPP1 CNPY3 RAB34 ZMAT3 COL16A1 GALNT2 COL8A1 CILP PHLDA2 PLBD2 PYGL ARSA IL1R1 FOLR2 SSBP4 HEXA DDX21 NTRK2 KLHL41 MXD4 MSR1 CBLN1 SLC25A37 CTSS TNFRSF11B TMEM182 P3H3 TMT1A JAG1 UPP1 COL5A3 FAM20A C5AR1 PPP1R18 ACTG2 THBS3 CPXM1 SULF2 ANGPT2 CCL18 TFPI KDELR3 ITM2C MOXD1 LCP1 GBA1 FSCN1 SNAI2 APLN HNMT GUSB SLC41A1 ANKRD2 FCGR3A DPYSL3 COL14A1 CYBC1 PEBP4 PRAF2 SUSD2 CYFIP1 CYBRD1 OAF DNAJB1 ARRB2 ABCA1 SLC20A1 PTGIS FPR1 RAB32 PLSCR4 GM2A ECM1 CYBB UNC93B1 NFIX KLHL31 ARL6IP1 BICC1 HLA-DQB1 AOC3 FERMT3 PNP SEMA3G SFRP2 SCN5A MS4A7 FNDC1 P3H1 CLCN7 LGALS9 SLCO2B1 TMEM214 CAPG MARCKSL1 PRSS23 SH3BGRL BMP1 NAGK COMP FKBP11 EDIL3 SCG2 PDLIM2 SFRP4 SUMF2 RARRES2 EVL FCGR2A C3AR1 RETREG1 VSIG4 ITGA8 NREP CTHRC1 MRC1 SEPTIN11 RAB31 TMEM119 AKR1A1 CFH GAA PPP1R14A CNN2 APOBEC2 MUSTN1 TNFRSF14 SPI1 SPON2 DSE RNF213 TSPAN4 MAN2B1 DAB2 DBNL HLA-DMA PGD FAP FKBP10 SLC40A1 SLC15A3 MYLK LRRC2 PTN AP2A2 SNCG MCOLN1 PODN GALNT1 FBLN5 LHFPL2 CTSH CXCL16 PML PLA2G2A SOX4 P3H4 ACADM AREG VGLL3 SMOC2 FUCA1 ADAMTS2 KCNMB1 CCN3 SPON1 TKT LTBR ITGA11 LSP1 ANTXR1 NPL ZNF703 SEPTIN9 C1QTNF6 VAMP8 PLIN3 DAP ADAM12 RNF130 MDK SRPX2 VAT1 GAS1 OLFML2B HLA-DMB CD53 GPX8 CXCL8 COL12A1 GLIPR1 ITGB2 TGFB3 LMOD1 NAGLU AIF1 PAIP2B RAP2B RUNX1 DNAJB9 CCL14 FMOD KIAA0930 PPP1R1A MS4A4A CLEC11A FYB1 MPP1 WFDC1 BCAT1 ADAMTS9 GLMP TCIRG1 HLA-DRB5 MYH10 PPT1 ADA2 APH1A MPEG1 DGKD LRRC17 MYH11 PTGS1 MARVELD1 RCN3 NME1 HGF SLC2A4 STMN1 LOX GGT5 ID4 C1orf162 PLXDC2 ALOX5AP APOC1 APLNR ITIH4 CHID1 LMOD3 IGF1 CACNA1H MAN1B1 BASP1 BAX PGLS ELN SERPINA1 TGFB1 CPT1B ADGRA2 ITGBL1 IRAG1 CCDC3 ABI3BP MYO9B RNASET2 UACA OLFML3 SORBS3 COPZ2 NRP2 NICOL1 C2 STAT2 IFI16 THY1 AQP9 NGFR TTYH3 SH3GL1 GNB4 CXCR4 LY96 SLC16A7 MMP23B F2R ADGRG3 PYCARD ANPEP MMP14 ADAMTS4 NCF1 SGK1 ISLR UCP2 SDC3 CDIN1 SESN3 IL10RB ANGPTL4 GPC6 MAF ATP1A2 FAM114A1 IRX3 MFAP5 FOSL1 CHD3 EML4
Column: bsr-45-10-BSR20253737-s002.xlsx-Table_S10-Unnamed_6

Genes (283): ATP6V1F NPPB ELF3 CPT1A FBXO21 SPATC1 MLPH CCDC122 WDR12 EDNRA COL15A1 CATSPERT SH3GL2 MET TNFRSF12A COL4A6 COL3A1 BAZ1A DIPK1C ZCCHC24 PRSS48 CASTOR2 ESR2 CHST3 LDAF1 SPRED1 GPC5 ANGPT2 MAPK10 GPR157 XRCC4 PSPH OSBPL3 LRP1 PTBP3 MCTP2 KCP ZC2HC1C MRPL15 NDUFS8 EPHA4 PDE1A TTC39C KLRG1 ANXA5 MYADM LDLR SHOC1 COL21A1 CNTNAP3 MID1 ANXA2 USP12 DNAAF3 LRRC8B TSHR PDE11A SLC7A1 MBOAT2 ADAM32 L3MBTL4 GADD45B THBS1 COL1A2 CEACAM19 ENO1 GRIP1 GPNMB MICOS10 NNMT NFE2L3 COLQ C4orf54 GBX1 SLC9C1 AMOTL1 GRIK2 RDH5 PCDHGA8 CEBPD HSPA12A COXFA4 LMBR1L SLIT3 GPRIN3 NRXN3 NOS1AP TOX CADM2 FMO5 AFF3 FAM151A SIRT2 GRXCR2 NINL KLHL8 FTL VCAN ZPBP ATP5F1D EEPD1 MISFA XIRP1 ADAMTS15 ESRRB ZNF862 NIPSNAP3B INKA2 GNAO1 ANGPTL4 CKB RDH13 ATRNL1 NDUFS7 CLSTN2 PPL CAVIN4 FRMPD4 ADAMTS6 ALDH1L1 ALAD JUNB SPCS3 SEC14L2 REDIC1 NFXL1 LOXL1 ETS2 PSMD8 MCRIP1 GJC1 C1QTNF1 GPS2 GRIK1 NME3 MAFG RARRES1 TSPAN32 MRPS16 IRX5 FLOT1 NCALD KCNJ5 EOGT GADD45G CCDC125 SAMHD1 IDH1 SBNO2 APOBEC2 PM20D1 DNAH11 ERAP1 FEM1B IRX3 LSAMP SLC6A8 ZNF10 TNS2 OARD1 REXO2 LRRC7 HIPK1 RASA3 PLIN4 ITGA3 PDLIM7 TRIM16 CLIC6 SLC44A5 CCNG1 UBASH3B CCT3 NFIL3 PDE4B PPP1R42 EPHA7 CAMK1D JAM2 SLC2A9 SEC24D LINC02798 MAN1A1 ADRB1 RTN4RL1 MMP24 ZMAT1 CNN1 CTNS ATCAY SLC7A8 CD47 MAK VAT1L PCDHGB6 TIPARP TNFRSF11B FN1 PEX7 ECT2L BMP1 HSPE1 CNTNAP3B NECAB1 SERPINB1 C9orf153 HOGA1 KLHL21 MPPED2 TRAFD1 ABI3BP GLRX IP6K3 CES2 SHTN1 ASB11 GLI3 TEFM REPS2 AGBL4 PCBP3 ASIP GRM8 PLA2G12A POGLUT1 BMPR1B TMEM38A FLRT1 COX4I1 TESC LMCD1 ZNF676 CHST9 RND3 OTUD7A LRRC8C SLC16A4 TCF7L1 TENM3 SORCS2 GXYLT2 PM20D2 SDCBP ZDHHC15 ANKRD13A EPAS1 FOS CBR3 ADAMTSL4 FYN SLC39A10 FAM153A SPTLC3 DYRK3 SHB KLHL41 CNNM4 CD55 SYCP3 SEC16B FSTL3 ABLIM2 PVR MFSD8 LRRC1 MYRIP ASCC2 PSMD4 ZDHHC11 CBFB PLK2 MARCHF11 PHKG1 MYO1D PLIN2 NDUFAB1 ITGA11 TTLL7 SLC13A4 SUSD1 CILK1 TKT NXPE3
Column: bsr-45-10-BSR20253737-s002.xlsx-Table_S14-Unnamed_6

Paper: PMC12784349
